Paper: PMC4911307
Source: Rummagene, which extracts columns of genes from supplementary tables. Genes are given as human symbols even where the study used another organism, and not in the table's order.

Column: NIHMS778061-supplement-supp_table1.xlsx-Supp_Table_1__NCCIT_ChIP-NCCIT_ChIP-seq_Target_Genes
Caption: 1E-15, of which 1,384 overlapped with a PRDM14 binding event (Extended Data Fig. 2a, **Supplementary Table 1**)
Genes (1406): EPHA2, GJB6, SDK2, AMOTL2, GSE1, DDX18, LUC7L2, TMEM106A, SLC4A2, RBM39, LYST, ADGRF3, SERF2, H6PD, S100A6, CUL3, NRCAM, RUNX3, CXCL12, PEF1, TTC34, SLC36A2, CREG2, UBAC1, PARS2, HOXD12, HMOX1, GOLGA6A, MRPS15, BMP8A, MUC4, SLC66A3, DGUOK, CDH4, TM2D1, MTM1, DLG1, NCOA6, LGALS9B, MPP2, BLOC1S1, SYT12, PDE3A, BBS5, DYNC1H1, CLEC18B, RXFP3, EIF5A2, LPP, VPS33A, NAB2, C19orf25, KCNQ2, C12orf75, DIAPH2, FHAD1, CBS, CDC42BPA, MPP1, CRISPLD2, CHRNA2, VPS50, MGAT1, KATNIP, TBCA, BCOR, ATIC, C10orf105, MUS81, FIS1, CADM2, CSGALNACT2, GOLGA6D, TLX3, CD82, TBX3, RIPOR3, LHX5, TBL1XR1, LYSMD1, PHF21B, CFAP20DC, ATF1, TMEM252, HLTF, RAD9A, DNAJC8, LINGO1, RORA, DOCK5, NRGN, PDE4DIP, PXDC1, SETD1A, BAX, TRPM1, DMRTB1, KMT2A, RPP40, PCDH1, PLB1, POC1A, ZNF92, ZNF687, WASHC2A, LHX2, NINJ2, NUDT8, ACTRT2, NPTN, EPHA8, ATAD3B, EDAR, FOXF2, HAPLN2, TBC1D17, MFF, CAPN9, PARVA, SPRED3, CCDC28B, INSIG1, SSR1, CIBAR2, SND1, APOC3, POLDIP3, RNMT, PDCD6IP, DUSP12, DLX2, FUOM, GLIS1, CNTNAP5, SEMA4A, PRPF3, NAV3, M6PR, COMMD4, GRK5, MVB12B, HOMER3, CISD2, FBXO42, CACUL1, CHD5, PTH1R, PBXIP1, ST6GAL2, RCOR2, KIF17, CUTA, JUP, STIP1, IER3IP1, MIPEP, PKLR, USP3, POTEB, NKX2-3, ID1, TCEAL1, CLK4, TFAP4, CDK20, TMEM54, NAGPA, ADCY8, ZNF460, GRN, CFAP20, AIFM3, RARA, RCCD1, HNRNPF, SKOR1, HDAC11, MUC6, COL8A2, FCGR1A, MLX, RPS6KA2, XKR8, CSAD, GABPB2, OR8B8, SOCS3, PARL, ALG10, TSPAN9, GMPPA, APOD, SPAG7, FLCN, MCTP2, CLTC, C1orf56, SUN5, LETM1, TSN, DVL2, KRTCAP2, POLR2J2, KLF13, DOLK, RASSF4, ADAM15, TMEM134, ESX1, CDH10, COMP, TENT5B, SIRPA, NOL8, MGA, MFGE8, MEIG1, CEP57, SYT10, ASGR2, FXYD3, GPR3, KDM4C, PLEKHG5, CD6, ABCF3, ZNF273, EFEMP2, TBX5, LASP1, GRHL3, SLC52A1, EPCAM, ADAMTS15, PEX10, NDUFV1, SYT6, PTPN11, ZNF232, FBXW7, BMS1, DUS3L, CDC42BPG, FOXP4, PLA2G4C, ATG16L1, SMPD4, PRDM14, OBP2B, GBA1, PRR18, PRPF18, RASGEF1C, L1CAM, ZIC3, KCNA5, MCCC2, EPHA10, ADCK1, RASGEF1A, DDX11, NEU1, TAL1, ABHD11, SH2D4B, MCCC1, NUCLEOLIN, DDI2, CARNS1, SLC22A4, ZFAT, NCK2, SLC19A1, EFTUD2, DDX5, RRAGC, MS4A10, NAPA, RNASEK, RPUSD4, UBE3A, ARRB2, SPOCD1, PSTPIP1, ZNF707, NPAS2, RFC4, WDR47, TP73, FAM43B, CEP162, CD40, NARF, GFOD1, YES1, COPS7A, DRAXIN, ODAPH, LMNA, NFIA, MED13, SUN2, MCOLN1, TMEM72, MIA2, AFF4, ITPKB, TRA2B, PKDCC, HCFC1R1, CMTR2, DNAJB9, RNLS, RABAC1, HFM1, VRK2, TRIP6, SLC37A1, CA8, KMT5A, GALT, FHOD3, SLC66A1, SSUH2, ATP6V0B, ZIC5, ERP29, TPP1, BANF2, ATP11B, RUMY1, MRPS10, SYTL4, PCBD1, ADAMTS12, DISP3, GZF1, MECOM, JOSD2, POMC, LTAP1, RNF181, DNAJB8, CHCHD3, VAMP8, UVRAG, SH3BP4, VSX1, KAT7, SAE1, TESC, NNMT, ADPRS, PHF20, BRINP2, TPM1, CELA3A, BAZ2A, KAT5, NRAS, NKAIN1, EPHB3, TRAPPC2L, GPRASP3, CCND2, POLR2J, SZRD1, CCDC24, SELENON, KIAA1217, FEN1, HSPB7, SCAMP3, UBA52, XXYLT1, TTLL6, SERP2, HDGFL2, ATOSA, LONRF3, COLGALT1, KIF13B, MMEL1, C12orf57, TBC1D9, SEPTIN2, COL23A1, PRTG, AP5Z1, SHANK2, PDK2, KCNJ9, WNT11, POU3F1, IRS1, QKI, HABP2, EIPR1, MEIS1, EXTL1, TMCO4, UBE2Q1, MESP2, TPRA1, HES7, MUC5B, DPP6, NFX1, NOL4L, CDH13, RABGEF1, ADAMTS5, MACROH2A1, CIMIP5, RAP1GAP, TOB2, ZMAT3, GPRIN3, ARX, MORN1, ENDOD1, PROK1, CACHD1, OR4N4, SLC9A1, EMP1, EXOC2, MARCHF8, SPMIP2, TMEM41A, DEPP1, WASHC2C, SLC25A19, SUPT7L, NAA40, RLF, MTIF3, PADI1, SLC35A5, RAB21, FOXD3, CCDC32, SLC38A7, LRP5, CBY3, DDT, CHCHD10, CHRD, FAM161A, TNFRSF1B, SPRY4, NUDT17, INTS6, SGPP2, SCG2, SPDYE2, ALDH4A1, TEKT5, THAP8, UNC93A, APH1A, ATP6V1G1, UBE4B, MYO10, CHMP7, MXI1, PPM1H, LNPK, NGFR, PIP5K1A, G6PC3, DIDO1, AGTRAP, RPS6KA1, HOXD3, SOX3, ANP32B, SIX3, PLPP3, ATP6V1H, SP9, ACSF2, ZNF292, TNC, BRWD1, ZNF423, OR1L8, SELENBP1, CRYBA2, DLG2, MTHFD1L, LIPC, GATB, UNC45B, ARHGEF2, CTDSP2, PTAFR, SEPTIN9, DYRK1B, PLK3, ARF6, NPPC, LAMP1, RNF207, GUSB, TNRC6C, GPX1, RRAGB, EIF3B, ZNF516, THEMIS2, SLC52A3, CLN3, P3H3, LMX1B, KY, GOLGA6B, KCNN3, KCTD7, TRMO, BRD2, PPFIA4, NHSL3, TOM1, URM1, MIEF1, CANT1, CAMTA1, VPS26A, FAHD1, ZNF503, CSNK1D, PCGF1, IQSEC3, TMEM132E, TLR10, ATP13A2, EEF2, DFFA, HDGF, LRRN2, RPA1, PLD3, PTPRE, ZNF157, C1orf94, GSTM3, MRC2, ALOX5, GALE, ZNF74, TMEM92, UTP14A, UQCC6, ARL4C, RET, KDM2B, PRR7, ANKRD33B, TLL2, ZFYVE28, ATP6V0A2, FEM1B, FOLR1, QDPR, STEAP3, ACAP3, POU4F2, ONECUT1, CCNT1, NECAP2, CC2D2A, FZD2, ZSWIM6, CIAO2A, TSPAN14, CLK2, STC1, DCD, DCPH1, SH2D5, PHLDB1, TMEM50A, BSCL2, ARID1A, HNRNPH2, BEX3, ROR1, CDCA7, SAP30BP, RPH3A, MAGED1, FAM174B, CBFA2T2, FCN1, MAP3K13, GLI3, PDE6G, OR1D5, HS3ST3A1, MAST4, BIN1, SULF2, RBCK1, AKAP10, SYT15, TPST1, TNPO2, C1QA, SLC1A5, NSMCE2, NRP2, GFI1B, NR2C2AP, ZC3H11A, EFCC1, EN1, TIMM13, RUNX1, WWOX, TDG, GTF2H1, ALX4, PALS2, ANXA6, EOMES, SFMBT2, CPSF4L, BCAR3, RUSC1, CD180, PAX7, PIK3R1, GFPT2, PRKCA, CCDC87, DPYSL2, RHOC, MED17, CIROZ, LIAT1, PEX14, PTCH2, WASF2, KRAS, CLCN6, PRPF6, DVL3, RPA2, ZFP64, THSD4, TENT5D, SPPL3, NUAK2, MAX, GGH, DVL1, DDIT4, RBPJL, SGO1, THUMPD2, ADORA2B, EXOC1, NTMT1, AMIGO1, RAB31, ARMCX3, HELQ, SYVN1, TIGAR, HINFP, CD83, TMEM51, MPZL1, PARN, GBX1, SPSB2, NR4A1, CDH2, WNT1, SLC60A2, EPB41L1, CFL1, EFHD1, EPB41, TADA1, SLC25A33, TUT7, CDIP1, ST3GAL4, NTHL1, NEURL2, RFX4, CCDC92, HOXC9, EGR2, LAMTOR4, VCAN, GAPDH, VGLL4, GBX2, TFAP2C, EMILIN3, PDP1, WDR4, ACAD9, RPRM, LCP2, TRAF4, FBXL14, ZDHHC11, FAF1, TGM2, NAV2, RNF112, SCGB1A1, LZTFL1, DPYSL5, PNPO, CNPY2, RAB40AL, CDCP2, EIF4G3, CRYBG2, SLC45A1, USP39, RHBDD2, KCTD1, PGLS, TRIM62, TSR2, ATOH7, RTL5, ATG5, MRPL36, WLS, KCNJ12, SUFU, PHYHIPL, YBX1, TBCEL, ITGA2B, NRBF2, SLC25A44, ATP6V0E1, SRP9, ULK1, OLIG3, MAN2C1, GRIK4, SFSWAP, ZNF507, ATPAF2, SLC33A1, GAL, HMGN2, S100A16, BCAT2, ATG14, SHC4, COL16A1, ACAP2, ETS2, ADA, HHLA1, VPS37B, RGMA, PRORP, FBRS, FIGN, PRLH, IRX1, FGR, LDB1, RAX, CYP20A1, PRRC2C, RUMY2, TBL1X, CDK7, DESI2, RHOB, CCDC85C, NXPH4, CRTC2, AHSG, SCAF11, OTUD3, CA14, SEC11C, HOXC13, DMTN, SLC35G1, ZFP36L1, TMEM131, FURIN, HOXA7, KLF12, PPP6R3, SOX11, PLAGL1, TSC22D3, H3C15, UBQLN2, JDP2, ZCCHC12, STMN1, THBS2, TTLL11, CNGA3, SNX12, VWA1, SREK1, NFIC, TEKT4, ADAMTS2, EBF1, ITPKA, UBXN1, HAPSTR1, ENO1, SFRP1, WDR6, ELAVL2, KIAA1614, NADK, C1QTNF2, ZFHX3, ARAP1, SAMD11, PGAP1, FAM184A, GGA2, GPC4, RPTOR, CLPB, PTCH1, DDX54, GPR153, SAMD14, PKIB, RHCG, NOP10, INTS10, ADGRB2, ST13, MAP4K4, RPS6KA4, STRA6, UBE2B, MCOLN2, OTX1, SIRAL1, CASS4, AP4M1, SNX29, SUB1, LMNB2, GIMAP5, RHD, ST8SIA2, HES2, GAST, PPY, CLDN19, MFSD1, NR2F2, PGM1, RFX7, TOMM20, NPTX1, HDDC2, P2RX4, THRAP3, SYTL1, TLX2, PYY, AMOT, TCF7L1, GALC, PEAR1, ZBTB40, EML4, WNT8A, CD164, ILF3, ARPC5, SERTAD2, UBE2D2, KRR1, ZNF22, IGF2R, PLEKHB1, DLL4, UROD, SSR3, SOX2, TKTL1, TMEM178A, RASA4, CHMP4A, ENTREP3, SCNN1A, AVEN, THEM5, ABCB6, AACS, DCC, RPL23, MBLAC2, ANO1, FAM174C, BHLHE41, ACTR2, RCAN1, TEKT2, LRIG3, SOWAHC, ST14, LRRC10B, SH3PXD2B, SPNS1, LGALS4, CCDC91, OSBPL8, RAD52, KLHL12, ABCG5, SLC2A3, FOXK1, EFNA3, IPO13, GDF3, TAC4, GNL3L, MAP7, NFASC, TMCO5A, CC2D1B, LRIG1, RNF223, C1orf21, ZEB1, KCNC4, ABR, ZNF436, PEPD, CD300LB, ZHX3, NPC1, STAT3, TTYH2, C12orf42, CDH18, CCDC50, WNT3, GSN, SMIM12, NF1, GNL2, RIMOC1, PPP1R17, GFRA1, ATP5MC1, CAV3, ZC3H4, WNT4, AHDC1, CRABP2, CDK4, ASL, SLC16A13, MCF2L2, LPCAT1, RTN4RL1, FAM110D, SLC17A8, MAGEL2, CSK, MARCKSL1, PPDPF, RAI1, ARHGEF16, SOCS5, CAMK2B, ZNRF3, PRDM8, MIDEAS, CARTPT, CELSR1, CYP26B1, UTP20, ACOT11, EBF4, TTLL4, ASXL3, ACTL6A, FNIP1, PLEKHG3, MNMIP1, KANK4, DACT1, NTRK1, IL17RD, TRIO, PHYKPL, MAP3K6, WDR81, HES1, KDM6B, FDXR, CEACAM21, LBHD1, SPATA13, SACK1D, SLC11A1, SLC25A10, PRICKLE1, DAD1, ZNRF4, PIGV, CACNA1B, DOHH, BROX, DUSP10, FMO3, USP50, WNK3, EIF1B, PIGT, PPT1, PTMA, AMDHD2, SCGB1C1, CNKSR3, COL18A1, ESF1, TACC2, NFE2L2, KCNU1, DHDDS, SMC3, SLCO4A1, FOXK2, TCEA3, TNS1, MEF2D, EIF4E, BTG2, VSTM2L, HIC2, SACK1F, ADISSP, KCNA1, SNRNP48, TFAP2D, SGTA, HSPBAP1, HMBOX1, MON2, TNFRSF8, WWP2, AK8, KDM6A, PTBP2, FLAD1, SLC22A11, IFI6, EFNB1, VPS8, NET1, ANO2, FABP3, PGF, ABCD1, TNFRSF25, NTF3, COL2A1, GRIK3, PDCD6, ARMCX2, TSPAN18, VPS35, PC, EPHA4, USP13, CLIC4, CCL24, CCDC33, TAFA3, FAM131C, ATP4A, GRIN2A, ZBTB7B, RGS16, HACD2, RAB29, KCTD16, NGEF, PLCG1, EPHB4, PIERCE1, PADI2, KLHL24, NRDC, COL9A2, IP6K1, LAMTOR1, RSPO1, DTX1, PDE8B, TMEM222, BDH1, CLDN6, PPIF, GLRA1, RGS3, HOXA11, TCF7L2, CEBPG, ATF4, BRCA2, ADI1, IRF4, IMPG2, CYLD, PRPS1, ZNF532, MYRF, MRTO4, TFAP2E, GLYR1, SUMF1, SAXO6, RHEBL1, HES5, ACTA1, USP5, BCL9, KDM4A, TMEM200B, SPI1, PHACTR4, FRMD1, PIEZO1, TNP1, MFAP2, PKN2, TRAPPC3, MICU1, CSF1R, COMMD9, SLC35C1, KLHDC7A, AMMECR1L, NPM1, SYNC, COA7, PRMT8, IER5L, FCGR2A, MYOD1, AKR1A1, GCNT1, SHISA2, APEX1, TNK2, MYBBP1A, NEMP1, DNAJC16, KAT6A, MYO16, PLCH2, RPL28, PDE4D, FAM50B, CD164L2, ETS1, SHISA3, ARHGEF37, ASIC1, CHD6, BCAM, SEMA6C, ALOXE3, GNS, MEGF9, RAD18, ENPP7, S100PBP, CAND1, DCTN4, KHSRP, KCNJ2, RPS19BP1, CREBRF, HDAC4, KANSL1L, ARHGAP12, VPS26C, LMNB1, SLC26A2, LACTB2, PLA2G6, MAGEF1, GUCY1A1, EIF4A1, DUSP1, GFI1, CHRNB1, UBAP2, TMEM260, CPNE5, GPRASP1, TMSB15B, PRKCZ, TLE2, BOLA1, ADM, HNRNPD, MYT1L, SDC3, BMF, ETV5, RARG, PLS3, PIP4P1, STUM, SKI, CUL5, ASS1, CUEDC2, MRPL37, ZFR, SLC6A12, RBM19, ZFYVE26, CCNYL1, ARL2, RASA3, XPA, STARD13, USP18, SMCR8, SFN, FDX1, CENPV, HEY1, ZDBF2, MLYCD, AMER1, FRMD8, HPSE, MICOS13, C17orf67, MRPL53, CTNNBIP1, LAPTM5, NKRF, ITGB2, PRDM2, TMEM94, HOOK2, AJAP1, GLIPR2, STK17B, B3GALT6, FGF11, NECTIN1, DHX35, PJA1, ZMYND12, ATP6V0D1, IQCC, MC2R, OCSTAMP, ALDH3A2, FOXD2, RBP7, KDM4B, SNX32, FGF3, CHMP6, VDR, PMF1, TUBB2B, FXR1, CTSO, CDCA7L, RAB25, HMGCL, HGH1, GCNT3, TAF6L, ERG, ID2, MAP2K3, ALG1, CSF3R, ASXL1, RBFOX2, PLEKHO2, RLIM, DGAT2, C1orf159, STK25, HHAT, SC5D, APC, DLX4, CASZ1, SLC27A3, CPT1A, PADI3, SH3BGRL3, ZNF207, TEX10, CLSTN2, SEMA6D, RNF19B, ZFP42, CPVL, SFRP5, PID1, PAFAH2, TRAPPC8, DTNBP1, GLMP, OAF, IFT70A, ARHGEF10L, RIOK1, ASIC2, SLC2A14, IRX2, HS1BP3, GPATCH3, GNG3, HPCA, DAB2IP, RSRP1, CTNS, HCN3, DUSP6, TPPP, HPCAL4, SLC30A2, LRPPRC, RPL13A, TSLIG1, FAM43A, SFRP2, MAP3K12, IMPDH1, TP53AIP1, FBN3, HLA-E, DMRTA2, PHC2, SNX18, LRRC71, OR4X1, MCM8, MSI1, GET4, FOXA1, TMEM174, ITGB4, PTPRU, FGF19, FAM3A, LZTS1, C1QL4, CRCP, LTBP1, CLCNKB, CDC27, H3C14, CDIN1, CROCC, CDX2, FEZ2, EFNA1, UTP11, TNR, SLC45A3, EVA1B, TIMM8A, SLC36A1, MST1, NTN1, ATP2B4, WDR72, COMMD8, SH3GL1, FBN2, ISG15, FXYD4, QTRT1, MAP7D1, PRKAR2B, ZIK1, PANK3, GNAS, EEPD1, EMX1

Column: NIHMS778061-supplement-supp_table1.xlsx-Supp_Table_1__NCCIT_ChIP-Unnamed_2
Caption: 1E-15, of which 1,384 overlapped with a PRDM14 binding event (Extended Data Fig. 2a, **Supplementary Table 1**)
Genes (995): FBXO42, MPP2, RAB31, IPO13, DESI2, C1orf94, DLG1, CENPV, SPRY4, TMEM50A, TMEM54, EPB41, BDH1, AMOTL2, TMEM41A, MAP7, RRAGC, SCAF11, THSD4, RTL5, SLC6A12, ARHGEF16, DPP6, CLEC18B, SLC22A4, EPHA4, POLR2J2, CDCA7, GABPB2, FAM174B, HS3ST3A1, PPIF, POU4F2, CCDC87, SETD1A, ZBTB40, ZNF92, PLA2G4C, NCK2, AMMECR1L, SKI, PTBP2, LONRF3, TP53AIP1, CDH10, TMEM174, C1orf159, FZD2, PARN, CTDSP2, MMEL1, CPNE5, LGALS4, CCND2, UBE2D2, PTPRU, SLC66A3, ATOH7, KCTD16, RHD, CACHD1, EGR2, AACS, TMEM131, WNT4, MAP3K6, KANK4, TTLL6, KCNJ12, TRAPPC3, TPST1, ASS1, HDDC2, DPYSL2, VGLL4, NOL8, ARRB2, ARID1A, CLDN19, CDH13, ONECUT1, SLC25A10, ZFYVE28, SLC45A3, ATP11B, ACTRT2, ANO1, IER5L, FAM43A, RAB25, ENO1, GUSB, HES2, COL18A1, LZTS1, CROCC, CCDC85C, ST6GAL2, CD83, CCDC92, ZDHHC11, RABGEF1, EIPR1, FEM1B, TBX5, HACD2, PPP1R17, COA7, MAN2C1, ALG10, DOHH, ELAVL2, TMEM200B, DLX4, GNAS, FABP3, SSUH2, ALOX5, SYTL4, DDX18, PRMT8, SFSWAP, POLDIP3, WASHC2C, CPVL, RET, PADI3, COLGALT1, XKR8, XPA, WASF2, SREK1, HES7, KDM2B, GLIPR2, EPB41L1, KAT5, CXCL12, RHCG, OLIG3, DUSP6, TBX3, SEMA6C, GJB6, GFOD1, RFX7, RAB40AL, KLHL24, BRINP2, MRPS15, SLC36A2, TEKT4, RPP40, DDIT4, DLX2, TSPAN14, RAD18, VSX1, STARD13, CSK, EDAR, C12orf75, LUC7L2, EPCAM, HOXA11, EXOC2, ZNF436, ZNF292, TNC, SLCO4A1, ASXL3, RTN4RL1, FCGR2A, GMPPA, MCTP2, ADA, CDK20, MFAP2, ULK1, TMEM132E, NPC1, ABCF3, RASGEF1A, NCOA6, HPSE, IRX1, NUDT8, STC1, ZNF22, GBX2, LRRC10B, DNAJB8, PHLDB1, CIROZ, KIAA1614, ZSWIM6, FXYD3, TM2D1, DNAJC16, VPS37B, C1orf21, SLC35C1, PLEKHG5, FCGR1A, FBN2, ADGRF3, DGAT2, MEF2D, PLK3, ST8SIA2, SPOCD1, MIEF1, WLS, TMCO4, EXTL1, GFRA1, CDH2, EFNB1, CSGALNACT2, RNF19B, LBHD1, FBXL14, BANF2, TMEM178A, PID1, DDX54, ADAMTS12, TFAP2C, SLC9A1, RIOK1, SELENBP1, LRRC71, EOMES, GFI1B, PPM1H, QDPR, SUN2, CDH18, FNIP1, ZMYND12, ASGR2, IMPG2, CD180, SHANK2, USP18, CASZ1, RGS3, ZFAT, FOXD2, ZBTB7B, LRIG1, PCGF1, SRP9, KLHDC7A, FEZ2, VDR, ATP2B4, CNKSR3, PGLS, STRA6, LRRN2, RGMA, SCGB1A1, TTC34, JUP, RUSC1, ZNF273, MSI1, DUSP1, ATG16L1, CRTC2, WWOX, POC1A, SH3GL1, LMNB2, RPUSD4, OAF, MYT1L, AGTRAP, EBF1, USP3, SCAMP3, SPATA13, PJA1, OSBPL8, LRPPRC, NTF3, DNAJC8, GPRASP3, SYT12, TMSB15B, GLI3, FGF11, TNK2, SIX3, TRA2B, EFHD1, DUSP10, LTBP1, TRIM62, KIF17, CYLD, SLC19A1, PARS2, RCAN1, GPR153, CRCP, MAP2K3, NTN1, RSPO1, TPRA1, CBY3, SDK2, FBXW7, ARL4C, CLCNKB, FCN1, CPSF4L, STK25, FBRS, EML4, RBP7, FLAD1, CD82, CHD5, TPPP, CCDC91, GAPDH, EIF3B, MGA, EIF4G3, HAPLN2, LETM1, SLC66A1, FBN3, PHC2, ST14, VWA1, PKIB, NFIA, ATAD3B, OTX1, SIRPA, POMC, MAGEL2, CAMTA1, MNMIP1, LMNA, CNTNAP5, ITPKB, SFRP2, COL8A2, JOSD2, HS1BP3, USP13, GSE1, ITPKA, TLE2, MECOM, GPC4, CUEDC2, CARNS1, NECAP2, ADAMTS5, NECTIN1, DEPP1, RAI1, MAP3K13, TUBB2B, ALX4, HGH1, MCM8, PROK1, HFM1, MPZL1, TFAP2E, PEAR1, TSPAN18, BCOR, BRWD1, OBP2B, KY, RPS19BP1, ENTREP3, MST1, CFAP20, AMER1, MUS81, CAV3, IRF4, CNPY2, SYTL1, ZIC5, EN1, LPP, ZNF460, PDE8B, DPYSL5, GRHL3, PEF1, GPATCH3, PRDM2, ZFP42, MAP4K4, OR1L8, PLEKHO2, PGF, UTP14A, GGA2, CSF3R, CCDC33, UBE2B, ETS1, GPR3, ST3GAL4, CLDN6, NGEF, CDC27, NPAS2, TMEM222, MARCKSL1, KDM4A, PADI1, TMEM106A, AK8, GCNT1, RPA2, EPHA10, PXDC1, SEMA6D, ANKRD33B, CHRNA2, PEX10, MLX, S100PBP, DMTN, IGF2R, LHX2, ADI1, SACK1F, CHMP7, KCNA5, GCNT3, ASXL1, FOXA1, CSNK1D, SPAG7, RUMY1, ACTR2, ZFP64, CCDC50, ASL, RCOR2, KLF13, WNK3, TGM2, AIFM3, TESC, BCL9, NHSL3, PKDCC, CFAP20DC, VCAN, CREG2, TLR10, PIGV, SSR1, L1CAM, UBQLN2, TCEA3, CLCN6, DLG2, ALDH4A1, NPTX1, CLIC4, ADORA2B, ZMAT3, TADA1, SACK1D, GRIK3, THEM5, ARHGEF2, ETV5, RAP1GAP, PEX14, SFN, TMEM72, EIF4A1, PKLR, DGUOK, SELENON, SERP2, RNF207, BMS1, IRS1, MTIF3, PLB1, STMN1, PRKAR2B, PTAFR, FAM50B, SNX29, CADM2, MYOD1, ENDOD1, FAM184A, SH3PXD2B, PLEKHG3, WNT11, IRX2, CASS4, VPS8, DVL3, AMOT, LHX5, HNRNPD, DAD1, LGALS9B, TNFRSF25, SYT6, PHYHIPL, RABAC1, POLR2J, PCBD1, TEKT2, RNF223, SCG2, TRAF4, PGM1, CNGA3, PDE4D, PRDM14, CAMK2B, SULF2, PMF1, ZFHX3, BIN1, SLC27A3, RLIM, SAP30BP, ATF1, PAX7, MACROH2A1, GALC, RCCD1, TSPAN9, FHOD3, HIC2, PTMA, RPTOR, POU3F1, RUMY2, MCOLN2, PDE4DIP, PLPP3, MEIG1, SHISA2, PRICKLE1, ID2, LRP5, KDM6B, SLC25A33, C1QL4, SCNN1A, PTCH1, HCN3, CDX2, CAPN9, CA8, DMRTB1, SYT10, PARL, KLF12, PTPRE, TRIO, ZFP36L1, SGPP2, GLIS1, FAM110D, PHF21B, HOXD3, SND1, SUFU, CBFA2T2, SLC30A2, GFPT2, TP73, P2RX4, SLC35G1, TUT7, PGAP1, TOMM20, CRISPLD2, COL23A1, FUOM, ACTL6A, VSTM2L, IL17RD, TKTL1, DUSP12, TIGAR, PPP6R3, BHLHE41, SPDYE2, NUAK2, GAST, NR2F2, LINGO1, PCDH1, GLRA1, C17orf67, TAFA3, ARHGEF37, FGF3, ATP13A2, RUNX3, XXYLT1, SLC2A3, ABCG5, RFX4, HDAC11, CANT1, ZNF74, MRC2, PHACTR4, CAND1, TNFRSF1B, COL2A1, DVL1, CSF1R, NRCAM, BCAT2, SMIM12, AP5Z1, TNP1, ZNF232, CDH4, LRIG3, BBS5, TSLIG1, EFNA1, KMT5A, CHCHD10, FXYD4, EPHA2, GFI1, DTNBP1, KCTD7, TACC2, MYO16, QKI, STUM, SLC25A44, OR1D5, HOXD12, IQCC, LIAT1, ZNRF4, STEAP3, RHOC, ZHX3, ADAM15, NAB2, EPHB3, H3C15, RPRM, WNT8A, NFIC, TLL2, CEBPG, APOD, INTS10, MAST4, DDX11, FIGN, PC, IER3IP1, S100A16, FXR1, ISG15, PRPS1, MAGEF1, ZFR, ZNF532, PRKCZ, ROR1, NKAIN1, CIBAR2, CA14, SPSB2, KRAS, RASA4, ATP4A, CDCA7L, CCDC28B, CD164L2, TMEM51, HES1, SMCR8, ADCY8, ALDH3A2, HDAC4, ACTA1, SEPTIN2, SHC4, RARA, TLX3, FMO3, GRK5, CLK4, FOLR1, DTX1, FOXK2, PTPN11, ERG, P3H3, HSPB7, C10orf105, NAV2, TCF7L2, MYRF, RPS6KA2, CDC42BPA, THUMPD2, TENT5D, NF1, PRR18, TENT5B, TMEM260, TCF7L1, KCTD1, HES5, EMX1, MIDEAS, DLL4, TBCA, RSRP1, SLC45A1, THBS2, USP50, SH2D5, TLX2, GUCY1A1, SFRP1, MCCC1, MCCC2, DAB2IP, EFCC1, EEF2, ZNF157, ADGRB2, DISP3, SLC1A5, MCF2L2, HDGF, DIDO1, SH3BGRL3, FGR, SHISA3, BSCL2, NNMT, RHBDD2, MBLAC2, TMEM92, MRTO4, SAMD14, UBE3A, SPMIP2, ZIC3, MLYCD, ZNF687, SEPTIN9, BTG2, EEPD1, COL9A2, ASIC1, NINJ2, LAPTM5, GRIN2A, KRR1, CRYBG2, BMF, NKX2-3, SLC11A1, TRPM1, PDK2, FOXF2, WNT3, CLTC, ARHGEF10L, C1orf56, FURIN, ABHD11, RORA, SOX11, ODAPH, KATNIP, CFL1, FAM43B, MUC6, SOX3, ADPRS, CTSO, TSN, PRTG, ASIC2, PLAGL1, STAT3, RUNX1, PARVA, NGFR, PIEZO1, NR4A1, PIGT, ZNF423, LYST, ACAP3, MTHFD1L, TNPO2, CLSTN2, RPL28, ITGA2B, PLCH2, NRGN, CD40, PTH1R, CYP26B1, WNT1, SFRP5, MAGED1, MUC4, CPT1A, RAD9A, RGS16, SAMD11, RASA3, APOC3, FOXP4, NKRF, TMEM252, ABR, JDP2, ATP6V0B, HPCA, IFI6, ITGB4, PIK3R1, MXI1, GBA1, TNS1, KCNC4, SOX2, PBXIP1, MON2, FDXR, VAMP8, CDC42BPG, B3GALT6, CHRD, ARHGAP12, NRP2, TFAP2D, NOL4L, DIAPH2, FOXD3, ADM, VRK2, TMCO5A, ADAMTS15, MPP1, NDUFV1, FAM161A, FOXK1, CARTPT, ZNF516, MFGE8, DRAXIN, ANO2, APH1A, RBCK1, FRMD8, SUN5, LIPC, MESP2, BAZ2A, HPCAL4, CACNA1B, DDX5, RHOB, DMRTA2, SOCS3, PPFIA4, URM1, KCNJ2, LMX1B, MORN1, NXPH4, TAL1, MC2R, PRKCA, YES1, UBAC1, AHDC1, EFNA3, NADK, INSIG1, FLCN, KMT2A, RPA1, CDCP2, RPH3A, MIA2, SNX32, MEIS1, C12orf42, EMILIN3, DACT1, SLC17A8, PRPF18, C12orf57, ARF6, TNR, GSN, HHLA1, PADI2, PRPF6, HMBOX1, POTEB, MYO10, UVRAG, SERTAD2, MAP7D1, KDM4B, SLC22A11, ZDBF2, TTLL4, MVB12B, HABP2, FRMD1, NFE2L2, VPS26C, COL16A1, IFT70A, LCP2, TNFRSF8, UNC45B, GIMAP5, TEKT5, H6PD, NTRK1, PLS3, CEACAM21, CD6, NR2C2AP, ESX1, KRTCAP2, EVA1B, DCD, HLTF, TPM1, PRR7, ZEB1, ANP32B, GGH, WDR72, CCL24, PDE3A, HAPSTR1, OCSTAMP, PHYKPL, CRABP2, GALE, HNRNPF, ETS2, HHAT, GRIK4, HEY1, MCOLN1, KCNU1, IMPDH1, MS4A10, CHMP6, CSAD, ACOT11, C1QA, FAM3A, NFASC, SDC3, TBC1D9, OR4N4, SNX18, ABCB6, TBL1X, FAM131C, SAXO6

Column: NIHMS778061-supplement-supp_table1.xlsx-Supp_Table_1__NCCIT_ChIP-Unnamed_3
Caption: 1E-15, of which 1,384 overlapped with a PRDM14 binding event (Extended Data Fig. 2a, **Supplementary Table 1**)
Genes (1001): OBP2B, WNT1, SOX11, PLAGL1, MRTO4, GALC, CIBAR2, TCF7L2, OCSTAMP, FRMD1, PMF1, FZD2, ACTRT2, SULF2, SCNN1A, NFIA, CACHD1, ATP4A, ODAPH, H3C15, ZNF436, DMTN, SDK2, FABP3, USP13, RPA2, EIF4G3, ABHD11, SLC25A44, APOD, ASIC2, TIGAR, CDCA7L, RCAN1, CLTC, ZEB1, MST1, PEX10, LRRC71, COL18A1, ADAMTS5, C1orf21, FGR, OR4N4, NAB2, KLHL24, FAM184A, EXOC2, GNAS, ABR, CCDC92, SH2D5, MTIF3, BMS1, HS1BP3, CAMK2B, HES7, CRABP2, RLIM, MGA, CHMP6, ZNF157, EIF3B, TOMM20, CSF3R, WASF2, CNGA3, TPM1, VDR, TEKT2, PDE4D, WNT4, SMCR8, C10orf105, LAPTM5, RGS16, FAM3A, RFX7, MUC4, PLK3, ZNF273, ATP6V0B, RSPO1, CHCHD10, CDH4, FOLR1, FMC1-LUC7L2, MEIS1, KCNJ12, SCG2, NKX2-3, NRP2, PLS3, GBA1, RAP1GAP, ZNF22, CDC42BPG, EPB41L1, KIAA1614, FCN1, PRPF18, CPSF4L, PHYKPL, TPRA1, ATP2B4, MIA2, PPFIA4, WNT3, ZBTB7B, DNAJC16, PTH1R, PRPS1, FRMD8, FAM43A, C12orf75, TMEM260, DVL1, SFRP1, HMBOX1, ATP11B, GABPB2, KDM2B, SFSWAP, ABCB6, TMEM72, TMEM132E, CHRD, FOXA1, TRIO, GUCY1A1, ARHGEF2, DDX5, PRKCZ, ST14, JOSD2, NKRF, ATP13A2, LIPC, PROK1, SETD1A, MLYCD, ATG16L1, SCGB1A1, EOMES, GAST, FAM43B, NPBWR1, NR2C2AP, PCGF1, CD180, MVB12B, TPST1, FUOM, PGAP1, PTBP2, PEX14, C12orf57, IFT70A, RASGEF1A, HPCA, MPP2, CDC27, DAD1, PADI3, PJA1, L1CAM, ADGRF3, CFL1, TMEM41A, TSPAN18, GFOD1, SNX32, MAGEF1, WNT11, ANO2, LMNB2, KRR1, KY, TNPO2, DMRTB1, NFIC, DVL3, XPA, ABCF3, MIDEAS, ONECUT1, WNT8A, ADORA2B, HLTF, SYTL4, CLK4, GLIPR2, DTNBP1, CRISPLD2, KRTCAP2, PLPP3, TEKT5, RPL28, SNX18, PTAFR, SAP30BP, GCNT1, VPS37B, GFI1B, RIOK1, NADK, RGS3, IMPDH1, DIDO1, STAT3, FLCN, ITGA2B, LCP2, AMOT, FOXK2, RPP40, CCDC28B, IGF2R, URM1, ASXL3, HFM1, ZBTB40, POLDIP3, SEMA6C, AMOTL2, BANF2, NCK2, PLCH2, ZFYVE28, PGLS, HES5, SIX3, TMEM200B, EFNA1, FOXD2, STRA6, CDH2, GFI1, GSN, PRDM14, SLC30A2, EXTL1, ANO1, LHX2, PRDM2, SACK1F, OAF, TENT5D, LYST, DGUOK, ARRB2, RABGEF1, GFPT2, KMT5A, TMCO5A, VPS26C, FGF3, FOXP4, EPHA10, ASGR2, SH3BGRL3, KCNC4, DUSP6, APH1A, PHYHIPL, BRWD1, MUS81, CAPN9, MAP4K4, KLF12, MACROH2A1, PTCH1, GIMAP5, ST6GAL2, LIAT1, CLSTN2, ALDH3A2, CFAP20DC, MYT1L, MRPS15, GRIN2A, HOXD3, PPP1R17, HABP2, EPHA2, VCAN, FOXD3, DLL4, GBX2, CHRNA2, ADA, ZIC3, TADA1, AMER1, ITGB4, PCBD1, COL9A2, PKLR, MAP3K6, MYO10, SYT12, JUP, FURIN, SAMD11, SCAF11, PTPRE, EPCAM, DLG1, NF1, ADM, DNAJC8, SHISA2, MFGE8, CSK, PHF21B, NFASC, ST8SIA2, FBXO42, SYTL1, STUM, UBQLN2, DMRTA2, FHOD3, LRIG1, TMCO4, ADI1, KCTD16, LONRF3, EFHD1, VGLL4, SOX3, TMEM106A, POC1A, RPS6KA2, HCN3, POU3F1, DISP3, LZTS1, BIN1, CEBPG, RCOR2, SAMD14, PGM1, IER5L, SLC9A1, EEPD1, ZIC5, HNRNPF, MPZL1, FMO3, SPMIP2, KMT2A, LHX5, CREG2, ALG10, ARHGEF37, CD164L2, NR2F2, TBL1X, S100PBP, PRKAR2B, PCDH1, BBS5, FXYD3, RNF207, LTBP1, HDDC2, PPIAL4D, RASA4, SLC2A3, MC2R, SOX2, H6PD, RHOC, AP5Z1, RPTOR, EMX1, KCNU1, RHOB, FOXF2, MYRF, EVA1B, BSCL2, CADM2, TNFRSF25, EPHB3, VWA1, TMEM54, KCTD7, TSLIG1, SGPP2, CDH13, ETV5, RHBDD2, SLC19A1, NNMT, SAXO6, C1QA, MRC2, C1orf56, PPM1H, SPATA13, NKAIN1, DUSP1, DOHH, OTX1, CAV3, MCM8, AGTRAP, SPATS1, RFX4, LRP5, SKI, POLR2J3, USP3, CDK20, EFNA3, ENO1, CDCP2, CPVL, ULK1, LINGO1, FGF11, P2RX4, GJB6, CCDC85C, PDE3A, BAZ2A, HDAC4, BCAT2, PPIF, RORA, TNP1, NR4A1, PTPN11, TNFRSF8, HGH1, RUMY2, TLL2, UBAC1, NTN1, MSI1, RAB31, RPS19BP1, FAM161A, ETS2, TLE2, SOCS3, BDH1, FBXL14, WDR72, PRTG, DLG2, KDM6B, TSPAN14, MYO16, HES2, MBLAC2, POLR2J, ADCY8, MCCC2, ALDH4A1, QKI, NRGN, POU4F2, ADAMTS15, SLC22A4, SUN5, CAMTA1, DTX1, HAPSTR1, TFAP2D, TSPAN9, MCF2L2, CRYBG2, DDIT4, SLCO4A1, MIEF1, ARHGAP12, PLEKHG3, B3GALT6, SPRY4, ZHX3, SFRP2, USP50, PARVA, C1QL4, CENPV, NXPH4, TMEM222, IRS1, TCF7L1, TP73, WNK3, SMIM12, CSGALNACT2, SELENBP1, SLC45A1, CLIC4, CCDC33, ZNF687, GRHL3, FBN2, DLX4, LGALS9B, EBF1, CACNA1B, NOL4L, SOD2, DIAPH2, PHACTR4, HACD2, CCDC87, LBHD1, GCNT3, MCCC1, HSPB7, FBXW7, DPP6, TMEM252, CSF1R, TCEA3, EIF4A1, CD82, OSBPL8, NRCAM, MAP7, IMPG2, TGM2, ZDHHC11, STK25, TNR, NUAK2, FOXK1, MAP7D1, FCGR2A, ZFAT, IL17RD, COL2A1, CASS4, CCND2, RHCG, COLGALT1, CSAD, RBCK1, ENTREP3, GUSB, CDH18, UTP14A, SERTAD2, SLC1A5, FNIP1, CARTPT, ETS1, TRA2B, PDK2, ZNF74, DDX18, HDAC11, MCTP2, FEM1B, RPH3A, MAP2K3, FXYD4, TP53AIP1, ADAM15, SLC22A11, POLR2J2, RABAC1, CPNE5, NUDT8, ADAMTS12, HES1, TLR10, PARL, LMX1B, ATOH7, WWOX, PRKCA, ACOT11, LRRN2, MS4A10, PDE4DIP, NECTIN1, TNS1, BCOR, KLHDC7A, NHSL3, FAM50B, LPP, EEF2, CLCNKB, CANT1, SERP2, TNC, FXR1, P3H3, NPC1, ZNF532, AK8, KATNIP, NGEF, POTEB, PDE8B, RNF223, MORN1, PADI1, CNKSR3, DDX54, FLAD1, MNMIP1, GSE1, SLC35C1, HOXA11, PLB1, ZDBF2, CNPY2, CLDN6, DACT1, CCDC91, TENT5B, SFN, MESP2, ZMAT3, GRK5, INSIG1, CLCN6, RAI1, PPP6R3, PTPRU, PIEZO1, CARNS1, GGH, GAPDH, GLRA1, WASHC2C, PRPF6, ASS1, RBP7, UVRAG, SLC25A33, MYOD1, SYT10, IRF4, CD83, PEAR1, SELENON, TMSB15B, VSX1, NTF3, ROR1, AIFM3, ASL, GPR3, SND1, CAND1, PGF, MEIG1, CYLD, CROCC, LGALS4, CHMP7, EGR2, ZFP36L1, SH3GL1, CDX2, CDH10, SDC3, SIRPA, LRPPRC, TMEM131, NDUFV1, DPYSL2, PID1, SUFU, HIC2, GGA2, COL8A2, CRTC2, HNRNPD, ANP32B, SYT6, SFRP5, TPPP, ESX1, PADI2, RAB25, ID2, DNAJB8, GLI3, ZMYND12, FAM110D, GPATCH3, VRK2, RUNX3, SPOCD1, ZNF232, CDC42BPA, ADGRB2, CXCL12, ARF6, HAPLN2, TBX5, HS3ST3A1, ZNF516, ALX4, CBY3, TRAF4, NAV2, RTL5, SLC25A10, ISG15, FDXR, GFRA1, LMNA, NGFR, TESC, COL23A1, NPAS2, ASIC1, TRPM1, TTLL6, UBE2D2, TACC2, TM2D1, IER3IP1, OLIG3, RAD18, MECOM, EIPR1, GPR153, MAGED1, TTC34, ASXL1, SLC6A12, ARID1A, TBX3, CCDC50, RUNX1, RCCD1, FBRS, MCOLN1, KDM4A, APOC3, ARHGEF16, BMF, NFE2L2, LRIG3, TFAP2C, CA8, PARN, EML4, CRCP, XXYLT1, ARL4C, CBFA2T2, HHLA1, THEM5, STC1, DPYSL5, SSUH2, IRX1, PBXIP1, TFAP2E, MAN2C1, ATAD3B, RPRM, CTSO, FBN3, FEZ2, KAT5, MLX, CPT1A, HDGF, CSNK1D, DUSP12, TAL1, ACTL6A, KCNJ2, IRX2, MAGEL2, ST3GAL4, TUBB2B, TMEM92, PARS2, SEMA6D, GALE, SLC45A3, XKR8, KRAS, PKIB, DLX2, SLC66A1, MPP1, KLF13, GPC4, NTRK1, CHD5, GPRASP3, BHLHE41, DEPP1, KANK4, SACK1D, C12orf42, FIGN, PEF1, PLA2G4C, LRRC10B, FAM174B, ITPKB, MAP3K13, SHC4, TTLL4, BCL9, VSTM2L, CYP26B1, STARD13, RARA, MTHFD1L, DAB2IP, DRAXIN, AACS, ZFHX3, CLDN19, HEY1, SLC11A1, SLC66A3, DDX11, RUSC1, TEKT4, HPSE, CNTNAP5, TMEM51, PRR7, TLX3, PAX7, MEF2D, SPAG7, QDPR, SLC35G1, DGAT2, PIK3R1, SH3PXD2B, TUT7, ACAP3, SLC36A2, HPCAL4, IQCC, TRAPPC3, GLIS1, ANKRD33B, KCNA5, ERG, FAM131C, CASZ1, TAFA3, SHANK2, VPS8, THSD4, PRR18, RAB40AL, ITPKA, KDM4B, CCL24, RPA1, AHDC1, MXI1, TRIM62, MARCKSL1, NOL8, MFAP2, SPDYE2, C1orf159, USP18, WLS, UBE3A, AMMECR1L, GRIK4, EPB41, THUMPD2, CD40, ABCG5, MAST4, FCGR1A, BRINP2, CA14, GMPPA, LETM1, ELAVL2, TLX2, SNX29, STMN1, PRICKLE1, COL16A1, PC, TKTL1, PHC2, ATF1, EFNB1, SLC17A8, SCAMP3, MCOLN2, EFCC1, JDP2, PIGV, ACTA1, ADPRS, MMEL1, CUEDC2, TNK2, NINJ2, RNF19B, CEACAM21, RUMY1, GRIK3, TMEM50A, CD6, CIROZ, RAD9A, EPHA4, SHISA3, PTMA, ALOX5, RTN4RL1, STEAP3, ARHGEF10L, RPUSD4, TNFRSF1B, NECAP2, SLC27A3, RHD, RET, CLEC18B, ZNF460, HHAT, S100A16, CCDC39, TMEM174, ZFP64, EN1, OR1L8, TBCA, ENDOD1, ZNF423, RSRP1, CDCA7, C1orf94, IFI6, PRMT8, KIF17, VAMP8, PXDC1, SSR1, ZNF292, KCTD1, RASA3, UNC45B, POMC, PLEKHG5, ZFR, PHLDB1, MON2, EMILIN3, ZSWIM6, DESI2, ZNF92, ZFP42, BTG2, PLEKHO2, TBC1D9, EDAR, ACTR2, SLC35E2B, DUSP10, NPTX1, RGMA, THBS2, DCD, ZNRF4, COA7, MUC6, NCOA6, YES1, OR1D5, SREK1, UBE2B, CTDSP2, SUN2, CFAP20, C17orf67, HOXD12, ZNF117, IPO13, SRP9, PKDCC, SPSB2, PIGT, TMEM178A, RRAGC, TSN, INTS10
